Paper: PMC4072670
Source: Rummagene, which extracts columns of genes from supplementary tables. Genes are given as human symbols even where the study used another organism, and not in the table's order.

Column: pone.0100092.pdf-0-ample_ID
Genes (6): CA3, CA4, CA5A, EDA, GJB6, NECTIN1
